Paper: PMC3130100
Source: Rummagene, which extracts columns of genes from supplementary tables. Genes are given as human symbols even where the study used another organism, and not in the table's order.

Column: v1.xml-Table_1-Transporter
Genes (5): SLC1A1, SLC1A2, SLC1A3, SLC1A6, SLC1A7
